Paper: PMC4659505
Gene lists read by software from the paper's tables and supplementary files (Rummagene). Names were converted to human gene symbols, whatever the organism studied; row order is not kept.

Column: v1.xml-Table_1-Gene
Genes (28): ABCB6, ABCC2, ACOT7, ACOX2, AHR, AKR1B10, AKR1C1, AKR1C3, AWAT1, CD36, FECH, G6PD, GCLC, GPX2, GSTA1, GSTM1, HMOX1, IDH1, LIPH, MAFG, NFE2L2, NOTCH1, NQO1, PRDX1, SRXN1, TALDO1, TKT, TXN

Column: v1.xml-Table_3-Gene
Genes (8): ABCD2, ACACA, ACOX1, CPT1A, CPT2, GPAM, NR1H4, SLC27A4
